Paper: PMC4393717
Gene lists read by software from the paper's tables and supplementary files (Rummagene). Names were converted to human gene symbols, whatever the organism studied; row order is not kept.

Column: jcmm0016-2872.pdf-11-Unnamed_0
Genes (30): ABCA4 ABCB4 ABCC6 ACTA2 ACVR1 ADAMTS13 AGA AIRE ALK ALS2 ANG AP3B1 APP ARMS2 ARSB ATF1 ATG16L1 ATP7A ATP7B ATP8B1 AVP BARD1 BCR BEST1 BLOC1S3 BMPR2 BRCA1 BRIP1 CDH1 CREB3L1

Column: jcmm0016-2872.pdf-11-Unnamed_3
Genes (31): C3 CBFB CD46 CDKN1B CDKN2A CEBPA CFB CFI CHGB COL11A1 COL11A2 COL2A1 COL9A1 CR1 CREB3L2 CST3 CTLA4 CXCR4 DAO DEK DTNBP1 ECM1 ENG ERCC1 ERCC2 ERCC5 ERCC6 ERCC8 ETV6 EXT1 FCGR3B

Column: jcmm0016-2872.pdf-12-Unnamed_0
Genes (30): FBLN5 FLT3 FLVCR2 FOXC2 FOXO1 FUCA1 FZD4 GALNS GLA GLB1 GLMN GNS GUSB HGSNAT HMCN1 HPS1 HPS3 HPS4 HPS5 HPS6 HTRA1 HYAL1 IDS IDUA IL10 IL23R ING1 ING3 INSM1 IRF4

Column: jcmm0016-2872.pdf-13-Unnamed_0
Genes (32): GNPTAB GNPTG HLA-A HLA-DRB1 KAT6A KMT2A LRP5 LYST MAN2B1 MANBA MANF MECOM MRTFA MUTYH MYH11 NAGLU NEFH NF1 NME1 NOD2 NPM1 NR1H3 NR2E3 NUP214 NUP98 OPTN PAX3 PAX7 PHOX2B PON1 PON2 SGSH

Column: jcmm0016-2872.pdf-14-Unnamed_0
Genes (31): KCNJ13 NEU1 PDGFRA PLCE1 PML PON3 PORCN PRF1 PRLR PRPH PSAP PTCH2 RAB27A RAD51 RAD51C RARA RB1 RBM15 RNF135 RPS14 RS1 RUNX1 RUNX1T1 SET SETX SLC17A5 SLC22A4 SLC44A4 SMAD9 SOX18 STK11

Column: jcmm0016-2872.pdf-15-Unnamed_0
Genes (27): ABL1 KRAS MYCN SOD1 SS18 SSX1 SSX2 SSX2B SSX2IP STX11 STXBP2 SUFU SUMF1 SUZ12 TARDBP TEK THBD TNFRSF10B TSC1 TSC2 TSPAN12 UNC13D VAPB VCAN VWF WT1 ZBTB16

Column: jcmm0016-2872.pdf-17-Unnamed_1
Genes (30): ACVRL1 AGGF1 APC ASPSCR1 BICRA BRCA2 CFH CHEK2 COL18A1 COL1A1 CTNNB1 DMBT1 EGFR EWSR1 FH FUS GBA1 GLI1 LRRN2 NDP NOP53 OGG1 PTEN SDHB SDHD SLC49A4 TFE3 TP53 VHL YEATS4

Column: jcmm0016-2872.pdf-18-Unnamed_0
Genes (27): ERG ETV1 ETV4 FHIT FLCN FLI1 FLT4 GJC2 HSPBAP1 JAK2 KIT MEN1 MET NOTCH3 PALB2 PDGFB PRCC RASA1 RET RNF139 SDHA SDHAF2 SDHC SMAD4 SMARCA4 SMARCB1 TMEM127
